Paper: PMC8293390
Source: Rummagene, which extracts columns of genes from supplementary tables. Genes are given as human symbols even where the study used another organism, and not in the table's order.

Column: fphys-12-657527.nxml--Gene
Caption: expression of target genes. The sequence of primers used in qPCR is listed in **Table 1**  List of primers used for real-time PCRGnRH1GnIHFSHBLHBLEPRFSHRCYP19A1S17
Genes (6): FSHB, CYP19A1, LEPR, LHB, RPS17, FSHR
